Paper: PMC7176736
Gene lists read by software from the paper's tables and supplementary files (Rummagene). Names were converted to human gene symbols, whatever the organism studied; row order is not kept.

Column: 41398_2020_800_MOESM1_ESM.docx-1-Unnamed_0
Caption: 987 at age 30, with blood collected at approximately age 28. In the early **1**  Supplementary Material
Genes (26): PSMB2, DNAH1, MYO1G, STEAP3, SORL1, KLHDC4, TP73, KRTAP2-1, UBE2E2, ARHGAP27, DGKD, GAS7, RPS6KA2, ARHGEF1, DUS3L, DNALI1, GATD3, ZDHHC1, PRKN, TMEM190, FBRSL1, DBI, VSTM1, LTBP3, PTCHD4, RAD51B

Column: 41398_2020_Article_800.nxml--Gene
Caption: cannabis users relative to controls differed in the absence (Table 1) and presence (Table **2**)  Top 15 differentially methylated CpG sites in cannabis with tobacco users vs controlsAHRRALPGF2RL3RARALINC02393TIFABMTFR1PRSS23TENM2PIEZO2LDLRAD3LINC01168TTLL6
Genes (11): MTFR1, TENM2, LDLRAD3, TIFAB, F2RL3, AHRR, RARA, PIEZO2, PRSS23, ALPG, TTLL6
